Paper: PMC11309114
Gene lists read by software from the paper's tables and supplementary files (Rummagene). Names were converted to human gene symbols, whatever the organism studied; row order is not kept.

Column: 973206300200415.nxml-Table_1-Genes_associated_with_non-syndromic_congenital_heart_disease
Genes (35): ACTC1, JARID2, TBX20, JAG1, MYH6, NR2F2, CFC1, CITED2, TAB2, MED13L, PDGFRA, HAND1, GDF1, NODAL, MYH7, GJA1, HAND2, CRELD1, SMAD6, GATA4, FOXH1, NFATC1, DCHS1, HEY2, ELN, NKX2-6, TBX5, VEGFA, TBX1, NKX2-5, NOTCH1, MEF2C, MYH11, GATA6, GATA5

Column: 973206300200415.nxml-Table_2-Genes_associated_with_syndromic_congenital_heart_disease
Genes (23): KDM6A, SOS1, KRAS, RIT1, KMT2D, FLI1, EVC, PTPN11, SHOC2, TFAP2B, TBX1, BRAF, RAF1, NOTCH2, ETS1, JAG1, EVC2, NRAS, TBX5, HRAS, ELN, SOS2, CHD7

Column: 973206300200415.nxml-Table_4-Gene
Genes (25): CREBBP, DCHS1, NOTCH1, FBN1, KMT2D, ELN, NIPBL, GATA4, FOXC1, CHD7, GATA5, CRKL, SHOC2, GATA6, NKX2-5, FOXH1, TBX1, JAG1, FOXC2, SMAD6, EP300, MATR3, PTPN11, TBX5, CITED2

Column: 973206300200415.nxml-Table_5-Human_Gene
Genes (133): PIK3CD, FAN1, MAP2K7, NCKAP1, SMAD2, BACH2, NFATC2, RUFY2, OBSCN, USH1C, DDX10, CERT1, HUWE1, FABP2, USP44, MINK1, CPD, SOS1, PPWD1, GTPBP1, OS9, CMKLR2, CDH23, PFKM, USP34, SERPINH1, VPS13C, ENKD1, RAB10, TARS2, CPSF1, ASIC4, KMT5B, PTCH1, FBN2, RDH5, LZTR1, GRM8, ELMO2, PRP4K, DNAH9, XRCC5, DAPK3, PAPSS1, TENM4, APLP1, ALS2CL, PYM1, LAMB2, WASHC5, EFHD2, DMBX1, KDM5B, ABCA13, TTN, FGFR4, CRB2, AIPL1, NAA16, STAB1, SBNO2, BCL9, GTPBP4, DSG2, PDCD1LG2, AP3B1, UNC13C, MYEF2, SUPT5H, KCNJ15, MED20, TLN1, MASTL, UBE2B, TSHZ1, NUB1, ITGA7, DTNA, FTSJ3, GANAB, DNAJC5B, RNF20, KDM5A, NCAPD3, DST, NF1, LRP2, SSH2, DHX38, TOMM40L, PKN3, NUP62, NOP2, RNF44, DDO, LAMA5, ITPR3, PHIP, NUCB1, DSC1, MYRF, CUL3, HIVEP2, LAMC1, NTM, ALPL, ADGRL3, BICD1, ANKS1B, KCNH5, CHD7, TFIP11, WDR5, EIF3H, CREB5, NEURL2, LRPPRC, LIG1, ABCB6, NR6A1, GRIP2, FYCO1, PABPC4L, RAB11FIP4, CHIC1, MPI, TWF2, NCKAP5, PITX2, SMAD4, KPNA1, NAA15, KCNH6

Column: 973206300200415.nxml-Table_6-Genes
Genes (21): TBX5, PRKAG2, GATA4, LZTR1, NKX2-5, MRTFB, KRAS, DGCR2, TGFBR1, SOS1, TBX1, MYH7, DNAH10, RAF1, PTPN11, FBN1, CFC1, EFEMP2, ZIC3, TGFBR2, RNF115
